Paper: PMC6558215
Source: Rummagene, which extracts columns of genes from supplementary tables. Genes are given as human symbols even where the study used another organism, and not in the table's order.

Column: mmc1.docx-3-GENE
Caption: Supplementary material
Genes (51): SPINK2, FAT1, EPHA5, FGF12, NRXN1, STON1-GTF2A1L, TOGARAM2, SHROOM3, SERINC5, SPATS2L, EGF, CBLB, SIPA1L2, CXXC4, SATB2, FARS2, COMMD10, SLC12A8, SYT6, ILKAP, TMEM161B, ADAMTS2, HFE, BRINP3, CAPN2, RHBDD1, SETD7, PCDH1, CNTN4, SFXN5, BMPR1B, FSTL5, ALK, QPCT, CTNNA2, TMEM178B, STON1, RGS13, ATXN7, BTNL2, XIRP2, SLCO6A1, JAK1, SPOPL, PDE4B, SH3RF1, TSPAN5, FAM178B, AKAP12, REV3L, CERT1

Column: mmc1.docx-3-GENE_1
Caption: Supplementary material
Genes (45): AUTS2, CHRNA3, MPPED2, ATP10A, NRIP1, ABI1, RP1L1, LOXHD1, LIPC, HMGA2, NRCAM, DUSP5, MDGA2, PPP1R16B, PTPRD, MAGI2, RBFOX1, PCDH9, GABBR2, SLC2A3, CFAP58, PDGFD, CHRNA5, ZNF365, PTPRE, RORA, DOP1B, DNAJC3, KLF12, NCAPD3, CALD1, TOM1L2, COX10, CACNA1C, BICD1, ZBTB46, UQCRC2, CSMD3, CALN1, ANKRD11, SHISA6, SOX6, SERPINA4, TSHZ3, ASAP1
